Paper: PMC7229227
Source: Rummagene, which extracts columns of genes from supplementary tables. Genes are given as human symbols even where the study used another organism, and not in the table's order.

Column: 41467_2020_16280_MOESM7_ESM.xlsx-ARS2_specific_and_enriched-Gene
Caption: associated co-transcriptional interactions. In addition to the known ARS2 interaction partners CBC, NEXT, and PAXT**3**  Supplementary Data 3
Genes (305): MTREX HNRNPH2 SRRT NCBP1 RNMT U2AF1 RBM4B AQR DDX3X AHCY ZNF207 CDC5L SNRPF SNRPB2 MFAP1 CCAR2 PRPF6 HMGA1 FMR1 NOP58 CALD1 MCM7 LUC7L2 IK CHD4 DDX42 XRN2 ERH ZCCHC8 ZYX SRSF7 NUDT21 DDX5 RBMXL1 TAF15 HNRNPAB SRRM2 RBM7 TSLIG3B HNRNPUL1 RALY SSRP1 CSTF1 NASP NOP56 SF3A2 SF3A1 HDGF ANP32E HNRNPR CPSF1 EEF2 HSPA8 SMU1 SUPT16H RPL19 LUC7L3 RNH1 RING1 WBP11 U2SURP WTAP BUB3 CBX3 PQBP1 MAGOH CCM2 EXOSC6 ZFC3H1 MCM5 EIF4A3 SNRPA1 YWHAG FIP1L1 TOP1 SF3B2 SUB1 RNF40 TCERG1 MTA2 TUBB DDX17 NPM1 HSPA5 YTHDC1 SF3B4 CPSF7 ZC3H4 DDX50 TOP2A SNU13 ACIN1 CDK12 SF3B3 FXR2 HNRNPDL SMARCC1 TJP2 FLNA RBM14 RTCB SART1 SREK1 DHX38 SRSF4 PCBP1 NCBP2 LUC7L SNRPA EFTUD2 RBBP6 HNRNPD NCOA5 SNRPD3 NELFE POLDIP3 NONO YWHAZ SF3A3 API5 QKI ZC3H11A HNRNPC SNW1 HMGB2 CFL1 USP7 HNRNPF SRRM1 ILF3 PFN1 SAP18 MATR3 EIF5A PSPC1 MCM2 DDX39B BCLAF1 SYNCRIP FUBP3 ZNF326 RBM26 RBM25 SRSF3 RPL11 NUMA1 HNRNPH1 SRSF5 SNRNP70 HNRNPM CSE1L DDX1 SNRNP27 ZFR PRPF38A ARGLU1 PGAM5 RPS20 EIF4A1 NKTR HSPA1B CCNT1 PDS5A RNF20 SRSF9 DNAJC8 SARNP G3BP2 FAM50A SAFB CPSF6 OGT PHF5A HSP90AB1 PPP1CB PPIG PRMT1 SF3B1 YWHAE EIF2S1 PARP1 XRCC6 CPSF3 DDX21 SNRPD1 SRSF6 RBM15 RECQL ANXA1 SRSF8 MSH6 CTTN ELAVL1 DNAJA1 STIP1 SART3 XRCC5 PRPF3 HNRNPA0 MCM3 SRSF11 PRPF19 SRSF2 DNAJC9 TRA2A NXF1 CRNKL1 DHX8 SAFB2 FXR1 HNRNPUL2 CELF1 YWHAQ DAZAP1 SRSF1 USP11 ADAR ESD RBM8A TIAL1 ACTN1 WDR33 CTNNBL1 RBM10 SNRNP200 ZC3H14 PCBP2 RBM22 CHERP FUBP1 ZC3H18 ADNP CALM1 SCAF1 PNN RSRC2 FEN1 SMC3 RCC2 SMARCA5 TCEA1 TIA1 LASP1 TARDBP ENO1 CACYBP YLPM1 DHX15 HMGB1 RBM4 CMTR1 SON MKI67 DDX23 SLTM DKC1 RPL9 HDAC2 KIF4A ZNF638 DYNC1I2 PRPF38B NUCLEOLIN RBM12 RBM39 RBM27 PPHLN1 SNIP1 CPNE3 PUF60 U2AF2 DDX46 RPS6 PRPF40A RPL4 SF1 RNPS1 NSUN2 SNRPD2 SRSF10 SMC1A WDR70 HSP90AA1 H1-1 KHDRBS3 ZC3H13 ILF2 HNRNPL EIF4B TRA2B PTBP1 PRPF8 PRDX1 PRP4K KHSRP TRIM28 AKAP8 CWC22 RPS13 HNRNPA3 PRKDC PRPF31 THRAP3 YWHAB POLD1
